Paper: PMC9531312
Gene lists read by software from the paper's tables and supplementary files (Rummagene). Names were converted to human gene symbols, whatever the organism studied; row order is not kept.

Column: fnana-16-1000693.nxml--Unnamed_0
Caption: analyses were performed on flat-mounted and sectioned tissue with the primary antibodies listed in **Table 1**  Primary antibodies used in this studyCD15ChATCtbp2GlyT1bNOSPKCαRBPMSSCGNTH
Genes (5): FUT4, NOS1, RBPMS, SCGN, TH
